Gene lists read by software from the paper's tables and supplementary files (Rummagene). Names were converted to human gene symbols, whatever the organism studied; row order is not kept.

Genes (20): AP2B1, BCAR1, CBLB, CDV3, CLTC, CSRP1, DLG3, ELMO2, EPHA2, EPHB4, FGFR1, FGFR3, HNRNPA1, KIRREL1, NSFL1C, PPP1CB, PRPF31, RNPS1, SHB, SHC2
Column: vdae187_suppl_supplementary_tables_s4-s19.xlsx-STable4-Unnamed_11

Genes (356): ABCF1, ABHD2, ACIN1, ADD2, ADD3, ADNP, AFDN, AHNAK, AKAP12, AKT1, ANAPC4, ANK2, ANKRD17, ANKRD26, ANP32B, AP2A1, AP3D1, APBB2, APC, ARFIP1, ARHGAP17, ARHGAP21, ARHGEF2, ARHGEF40, ARID1A, ARK2N, ASAP1, ASH2L, ATF2, ATG9A, ATN1, ATXN2, ATXN2L, BABAM1, BAG3, BAP1, BCL9L, BCLAF1, BLTP3A, BPTF, BRD9, BRSK2, C2CD2L, CAMK2D, CANX, CASP7, CAV2, CAVIN1, CAVIN2, CCAR2, CCDC6, CCDC86, CCDC88A, CCNL1, CCP110, CDC42BPB, CDK12, CDK13, CEBPZ, CEP170, CEP170B, CEP89, CHAMP1, CHD4, CHD8, CHERP, CLASP1, CLIC1, CLIP1, CLSPN, CNOT12, CNOT4, CRTC1, CSNK1D, CTPS2, CTTN, CXADR, CXXC1, DACT1, DBN1, DBNL, DCAF6, DCP1A, DDX42, DENND4C, DGCR8, DGKH, DHX9, DLG5, DMWD, DNAJB2, DNTTIP2, DOCK7, DPM1, DPYSL2, EEF2K, EIF3C, EIF4EBP1, EIF4EBP2, EIF4G1, EPRS1, ERCC5, ERF, ESF1, ESYT2, FAM117B, FAM169A, FAM193A, FAM234B, FARP1, FCHO2, FLNA, FNBP1, FNBP4, FOXC2, FRA10AC1, GAPVD1, GATAD2B, GEMIN8, GIGYF2, GJA1, GORASP1, GRB10, GSK3A, GTPBP4, H1-5, HECTD1, HJURP, HMGCS1, HNRNPA2B1, HNRNPC, HNRNPH3, HSPH1, HTATSF1, HUWE1, IFI16, IGFBP3, INF2, INO80, INTS10, IRS1, IRS2, IWS1, JMJD1C, JPT1, KANK2, KANSL3, KAT8, KDM3B, KIAA0930, KIF15, KIF1A, KMT2B, KPNA4, LARP4, LEO1, LIG1, LMO7, LPIN1, LRRC47, LRRFIP2, MAGI3, MAP1A, MAP1B, MAP2, MAP2K2, MAP4, MAP7D1, MAPRE2, MARCKS, MARCKSL1, MCM7, MED1, MED15, MEX3C, MICALL1, MICALL2, MIER1, MINK1, MPRIP, MRTFB, MTCL1, MTMR10, MVB12A, MYH10, MYO18A, MYO9B, NACA, NACAD, NCAPH2, NCOA7, NCOR2, NES, NGDN, NOB1, NOP56, NRDC, NUDC, NUP98, OGFR, PABIR1, PAK2, PAK4, PANK2, PARD3, PARVA, PCBP1, PCNP, PDCD4, PDLIM5, PDS5B, PEBP1, PHF10, PHF21A, PHLDB2, PINX1, PITPNM1, PJA2, PKD2, PLEC, PLEKHA5, PLEKHA7, POLR3E, PPFIA2, PPP4R3A, PRKAR1A, PRP4K, PRR12, PRRC2A, PTK2, PTPN14, PTPN23, QSOX2, RAD9A, RALBP1, RALGAPB, RANBP1, RANBP2, RB1, RBM10, RBM14, RBM17, RBM34, RBSN, RC3H1, REEP3, REPS1, RGS12, RIOK1, RIPOR1, RNF113A, RPAP3, RPL22L1, RPS6, RPS6KA6, RPTOR, RSL1D1, RSRC2, SAFB, SALL1, SALL2, SAMD4B, SATB2, SDE2, SEC16A, SEC24B, SETD1A, SF3B1, SFSWAP, SH3PXD2B, SIRT2, SLAIN2, SLC12A7, SLC4A7, SMARCAD1, SNX1, SNX29, SNX33, SORBS1, SOX9, SP100, SPP1, SPTBN1, SQSTM1, SRGAP1, SRP72, SRRM2, SRSF1, SSB, SSBP2, SSBP3, STRIP1, SUDS3, SUPT6H, SVIL, SYDE1, SYMPK, TACC1, TAF1, TBC1D10B, TCEA1, TCF12, TCOF1, TERF2, TFG, TJP1, TJP2, TLE4, TLN1, TNIP1, TOR1AIP1, TP53BP1, TRA2A, TRA2B, TRIM24, TRIO, TSHZ2, TTC7B, UBAP2L, UBE2O, USO1, USP10, USP20, USP32, USP4, USP54, VAT1L, VCAN, VCPIP1, VIM, VIRMA, VPS26A, WAC, WASHC2A, WASHC2C, WBP11, WDR33, WRAP53, WWTR1, XPO6, XRN2, YBX3, ZBTB7A, ZC3H11A, ZC3H12C, ZC3H13, ZC3H18, ZC3H4, ZC3HAV1, ZC3HC1, ZEB1, ZMYM3, ZNF318, ZNF446, ZNF592, ZYX
Column: vdae187_suppl_supplementary_tables_s4-s19.xlsx-STable5-Unnamed_11

Genes (168): A1BG, ABHD2, ACAD8, AHSG, ALDH1A1, AMOT, ANKRD40, APLP1, APOL2, ARHGAP10, ARL8B, ASB3, ATP11B, ATP13A3, B4GAT1, BBX, BMP7, BUD23, CAAP1, CACHD1, CDR2, CHSY1, CLK3, CLU, CPNE2, CRIM1, CWC15, CYB5A, CYP2U1, DGAT1, DIMT1, EARS2, EPHX4, ERAL1, FAM111A, FBXO7, FCHO2, FGF2, FGG, FPGT, GDF15, GNB1L, GNL3L, GON7, GPT2, GPX1, GPX4, GPX8, GRK6, GTPBP10, HP, HPR, HPX, HSPB6, IFT88, IGDCC4, INS, INS-IGF2, IREB2, ITIH4, ITM2B, ITM2C, KANSL1, KLHL12, KLHL25, LATS1, LSM7, LYPLA1, MAGED1, MAMLD1, MAN2C1, MANEAL, MAPDA, MARCKS, MARCKSL1, MCCC1, MCM3AP, MED10, MED14, MELK, MIF, MIPEP, MRFAP1, MRPL1, MRPL24, MRPL33, MRPS16, MTPAP, MYH2, MYH4, MYH8, MYO5C, N4BP2, NCBP3, NDC1, NDUFV3, NEIL2, NFATC2, NFU1, NLN, NNMT, NOLC1, NOTCH3, NPC1, ODF2, ORM1, ORM2, OSBPL5, OXA1L, PARS2, PCBP3, PDZD11, PKD2, PLTP, POLRMT, POTEE, POTEF, POTEI, PPAT, PRIM2, PRPF38A, PSMG3, RAB3A, RALGPS2, RCC1L, RHOT1, RING1, RMDN1, RPL29, RPS6KC1, RRAS2, RSBN1L, SACK1D, SARS2, SEMA4D, SERPINB6, SH3BP5L, SIRT3, SLC12A9, SLC30A6, SLC38A10, SLC39A7, SLITRK6, SMOC1, SOD2, SPDL1, SPINDOC, SRCAP, SSH2, STX6, TAB3, THG1L, TIMP3, TK1, TMEM126A, TONSL, TOR3A, TRPS1, TTR, USP20, UTP25, VDAC1, WWC2, XPO4, XRCC4, YBX3, ZDHHC13, ZNF358
Column: vdae187_suppl_supplementary_tables_s4-s19.xlsx-STable6-Unnamed_12

Genes (96): A1BG, ABHD2, ACAD8, AHSG, AMOT, APLP1, APOL2, ARL8B, ASB3, BBX, BMP7, BUD23, CAAP1, CDR2, CLK3, CPNE2, CRIM1, CWC15, CYB5A, DGAT1, EGR4, EPHX4, ERAL1, ERVMER34-1, FBXO7, FCHO2, FGF2, FPGT, GDF15, GNB1L, GNL3L, GON7, GPX1, GPX4, GPX8, GRK6, HSPB6, IFT88, INS, IREB2, ITIH4, ITM2B, ITM2C, LATS1, LSM7, MAPDA, MCCC1, MCM3AP, MED10, MED14, MELK, MIF, MIPEP, MRS2, MTPAP, MYH2, MYH4, MYH8, MYO5C, N4BP2, NCBP3, NDC1, NEIL2, NFU1, NNMT, NOLC1, NPC1, ORM1, OXA1L, PCBP3, PKD2, PLTP, POTEE, POTEF, POTEI, PSMG3, RAB3A, RCC1L, RHOT1, RING1, RRAS2, SLC30A6, SMOC1, SRCAP, SSH2, STX6, TAB3, TIMP3, TONSL, TOR3A, TRPS1, UTP25, VDAC1, WWC2, XPO4, XRCC4
Column: vdae187_suppl_supplementary_tables_s4-s19.xlsx-STable6-Unnamed_13

Paper: PMC11630809
